Paper: PMC13816225
Gene lists read by software from the paper's tables and supplementary files (Rummagene). Names were converted to human gene symbols, whatever the organism studied; row order is not kept.

Column: v1.xml-Table_2-Gene_Name
Genes (11): ACVR1B AURKA AURKB BUB1 CDC7 CDK4 CDK6 CHUK MAP2K5 PLK1 TTK
